Paper: PMC12743202
Source: Rummagene, which extracts columns of genes from supplementary tables. Genes are given as human symbols even where the study used another organism, and not in the table's order.

Column: CAM4-15-e71445-s007.xlsx-Sheet1-MPT-driven_necrosis_related_genes
Genes (354): ABL1, ACAA2, ACKR3, AEN, AIFM1, AKT1, APAF1, ARHGDIB, ARHGEF2, ARL6IP5, ARMC10, ARRB2, ATAD5, ATF2, ATF4, ATM, ATP2A1, ATP2A3, ATP5IF1, AVP, BAD, BAG5, BAG6, BAK1, BAX, BBC3, BCAP31, BCL2, BCL2A1, BCL2L1, BCL2L10, BCL2L11, BCL2L2, BCL3, BCLAF1, BDKRB2, BECN1, BID, BIK, BIRC2, BIRC3, BLOC1S2, BNIP3, BNIP3L, BOK, BRCA1, BRCA2, BRSK2, CAMK2A, CASP1, CASP10, CASP2, CASP3, CASP4, CASP6, CASP7, CASP8, CASP9, CAV1, CCAR2, CD24, CD44, CD74, CDIP1, CDKN1A, CDKN2D, CEBPB, CHAC1, CHCHD10, CHEK2, CIDEB, CLU, COA8, CREB3, CREB3L1, CRIP1, CUL1, CUL2, CUL3, CUL4A, CUL5, CXCL12, CYCS, CYLD, CYP1B1, DAB2IP, DAPK2, DDIAS, DDIT3, DDIT4, DDX3X, DDX5, DFFA, DFFB, DIABLO, DNAJA1, DNAJC10, DNM1L, DYRK2, E2F1, E2F2, EDA2R, EIF2AK3, EIF2S1, EIF5A, ELL3, ENDOG, ENO1, EP300, EPHA2, EPO, ERCC6, ERN1, ERN2, ERO1A, ERP29, EYA2, FBH1, FBXW7, FHIT, FIGNL1, FIS1, FLCN, FNIP2, FXN, FZD9, GCLC, GHITM, GPX1, GRINA, GSDME, GSK3A, GSK3B, GSKIP, GZMB, HDAC1, HELLS, HERPUD1, HGF, HIC1, HIF1A, HINT1, HIP1R, HIPK1, HIPK2, HMOX1, HNRNPK, HRAS, HSPA1A, HSPB1, HTRA2, HYOU1, IER3, IFI16, IFI6, IGF1, IKBKE, IL19, IL20RA, ING2, INS, ITPR1, IVNS1ABP, JAK2, JMY, KDM1A, LCK, LGALS12, LMNA, LMNB1, LMNB2, LRRK2, MAEL, MAGEA3, MAP3K5, MAPK7, MAPK8, MAPK8IP1, MARCHF7, MCL1, MDM2, MELK, MIF, MLH1, MLLT11, MMP9, MOAP1, MPV17L, MSH2, MSH6, MSX1, MUC1, MUL1, MYBBP1A, MYC, NACC2, NAIF1, NBN, NCK1, NCK2, NDUFA13, NDUFS3, NFATC4, NFE2L2, NHERF1, NKX3-1, NME5, NMT1, NOC2L, NOL3, NONO, NOX1, NUPR1, OPA1, P4HB, PARK7, PARL, PARP1, PDCD10, PDK1, PDK2, PDX1, PERP, PHLDA3, PIAS4, PIK3CB, PIK3R1, PINK1, PLAGL2, PLAUR, PLEKHF1, PMAIP1, PML, POLB, POU4F1, POU4F2, PPIA, PPIF, PPM1F, PPP1R13B, PPP1R15A, PRELID1, PRF1, PRKCA, PRKCB, PRKCD, PRKDC, PRKN, PRKRA, PRODH, PSMD10, PTGS2, PTPMT1, PTPN1, PTPN2, PTTG1IP, PYCARD, QRICH1, RACK1, RAD9A, RHOT1, RHOT2, RIPK3, RNF183, RNF186, RPL11, RPL26, RPS27L, RPS3, RPS7, RRM2B, RRN3, RRP8, RTKN2, RTL10, S100A8, S100A9, SCN2A, SELENOK, SELENOS, SEPTIN4, SERINC3, SFN, SFPQ, SFRP2, SGMS1, SGPP1, SHISA5, SIAH1, SIRT1, SKIL, SLC25A31, SLC25A4, SLC25A5, SLC25A6, SLC35F6, SNAI1, SNAI2, SNW1, SOD1, SOD2, SRC, STAT1, STK11, STK24, STK25, STPG1, STYXL1, SYVN1, TAF9, TAF9B, THEM4, TIFAB, TLN1, TMBIM6, TMEM102, TMEM109, TMEM117, TMEM14A, TMEM161A, TNF, TNFRSF10B, TNFRSF1A, TNFRSF1B, TOPORS, TP53, TP53BP2, TP63, TP73, TPT1, TRAF2, TRAP1, TREM2, TRIAP1, TRIB3, TRIM32, TXNDC12, UBB, UBQLN1, URI1, USP15, USP28, USP47, VDAC2, VNN1, WFS1, WWOX, XBP1, XIAP, YBX3, ZNF205, ZNF385A, ZNF385B, ZNF622

Column: CAM4-15-e71445-s006.xlsx-supplementary_table_4-gene
Genes (173): ACKR1, ACTL8, ADAMDEC1, ADRA2A, AEBP1, ANTXR1, APLNR, ATP2A3, C11orf96, C1QTNF1, C7, C9, CCDC80, CCL19, CCL21, CCL5, CCND2, CCNE1, CCR5, CCR7, CD2, CD247, CD27, CD3E, CD48, CD5, CD52, CD5L, CD6, CD69, CD79A, CD8A, CFHR3, CFHR4, CLEC11A, CLEC3B, COL14A1, COLEC10, COX7A1, CPA3, CPXM2, CRHBP, CRISPLD2, CRTAC1, CSAG1, CTAG2, CTSG, CTSK, CXCL12, CXCL14, CXCL9, CXCR3, CXCR6, DCAF4L2, DCN, DNASE1L3, DPT, DUSP9, ECEL1, EFEMP1, EGR2, ELN, EMILIN1, EPHA3, FAM133A, FBLN2, FBLN5, FCMR, FCN3, FOSB, FOXJ1, G6PD, GBP5, GEM, GGT5, GPBAR1, GPNMB, GZMA, HAMP, HLA-DRB5, HSPB6, HTR1D, IFI44L, IGFBP5, IGFBP6, IL7R, INMT, IRAG1, ISLR, ITGA9, JCHAIN, KLRB1, KRT20, LAMA2, LCK, LOC102723407, LOXL1, LTBP2, LTF, LUM, LXN, MAEL, MAGEA12, MAGEA3, MAGEA6, MAGEB17, MAGEB2, MAGEC1, MAP4K1, MARCO, MCM10, MEP1A, MFAP4, MOXD1, MSLN, MXRA8, MYBL2, MYL9, MZB1, NCOR2, NGFR, OGN, PAMR1, PLA2G2D, PLAC9, PLN, PNCK, PODN, PPP4R3C, PRELP, PTGIR, PTGIS, PTH1R, PTN, PTPRC, PZP, RAMP3, RASSF2, RCAN2, RGS4, RUNX3, S1PR4, SAA1, SAA2, SCD5, SCGB1D2, SFN, SFRP4, SHISA3, SIRPG, SIT1, SLAMF6, SLAMF7, SLC44A5, SMOC2, SOD3, SRPX, SSX1, STEAP4, STS, TEK, TERT, THBS2, TMEM119, TMEM163, TPSAB1, TPSB2, TRIM54, TRIP13, TRNP1, TUBA3C, VSIG1, ZAP70
